Paper: PMC10013873 (part 5 of 7)
Gene lists read by software from the paper's tables and supplementary files (Rummagene). Names were converted to human gene symbols, whatever the organism studied; row order is not kept.

Column: pnas.2206758120.sd14.xlsx-Dataset_S14-Unnamed_572
Caption: Dataset S014 (XLSX)  Click here for additional data file
Genes (7): TJAP1, RACK1, UMODL1, TFAP2A, ATPAF1, ADGRL3, ALDH18A1

Column: pnas.2206758120.sd14.xlsx-Dataset_S14-Unnamed_573
Caption: Dataset S014 (XLSX)  Click here for additional data file
Genes (7): PFKL, GMDS, TCTN3, LMTK3, AGAP3, ATR, VEGFA

Column: pnas.2206758120.sd14.xlsx-Dataset_S14-Unnamed_574
Caption: Dataset S014 (XLSX)  Click here for additional data file
Genes (7): ATRN, RREB1, HSP90AB1, HNRNPK, ADGRL1, CFAP410, BLNK

Column: pnas.2206758120.sd14.xlsx-Dataset_S14-Unnamed_575
Caption: Dataset S014 (XLSX)  Click here for additional data file
Genes (7): PRP4K, NFKBIE, DNTT, DIP2A, PC, ATRNL1, CAMSAP2

Column: pnas.2206758120.sd14.xlsx-Dataset_S14-Unnamed_576
Caption: Dataset S014 (XLSX)  Click here for additional data file
Genes (7): DSP, GRIN2B, PRMT2, DST, TM9SF3, ATXN10, GRIK5

Column: pnas.2206758120.sd14.xlsx-Dataset_S14-Unnamed_577
Caption: Dataset S014 (XLSX)  Click here for additional data file
Genes (7): LCOR, CUX2, RANBP9, ATXN2, ZNF451, POTEH, KCNT1

Column: pnas.2206758120.sd14.xlsx-Dataset_S14-Unnamed_578
Caption: Dataset S014 (XLSX)  Click here for additional data file
Genes (7): ARHGAP19, IQSEC2, HIVEP1, IL17RA, CPEB4, BAG2, ATXN2L

Column: pnas.2206758120.sd14.xlsx-Dataset_S14-Unnamed_579
Caption: Dataset S014 (XLSX)  Click here for additional data file
Genes (7): DOP1A, CECR2, JARID2, ATXN3, ADGRB3, RRP12, ARHGAP23

Column: pnas.2206758120.sd14.xlsx-Dataset_S14-Unnamed_580
Caption: Dataset S014 (XLSX)  Click here for additional data file
Genes (7): DNMBP, ATXN7, KIF13A, RIMS1, ARVCF, RALGAPB, MYOD1

Column: pnas.2206758120.sd14.xlsx-Dataset_S14-Unnamed_581
Caption: Dataset S014 (XLSX)  Click here for additional data file
Genes (7): EEF1A1, CSMD2, NUP153, DGCR8, ERLIN1, MBD5, ATXN7L2

Column: pnas.2206758120.sd14.xlsx-Dataset_S14-Unnamed_582
Caption: Dataset S014 (XLSX)  Click here for additional data file
Genes (7): GABBR1, NLGN4X, PLXNA1, MYO6, MIF, ATXN7L3, PKD2L1

Column: pnas.2206758120.sd14.xlsx-Dataset_S14-Unnamed_583
Caption: Dataset S014 (XLSX)  Click here for additional data file
Genes (7): SEMA4G, SPECC1L, SH3BGRL2, BCL9L, ATXN7L3B, TRIM39, LHX1

Column: pnas.2206758120.sd14.xlsx-Dataset_S14-Unnamed_584
Caption: Dataset S014 (XLSX)  Click here for additional data file
Genes (6): AVEN, RAPGEF2, FBXL19, PPP1R10, BTRC, SNAP91

Column: pnas.2206758120.sd14.xlsx-Dataset_S14-Unnamed_585
Caption: Dataset S014 (XLSX)  Click here for additional data file
Genes (7): POLL, AVL9, TTC28, NT5E, GNL1, USP22, LMTK2

Column: pnas.2206758120.sd14.xlsx-Dataset_S14-Unnamed_586
Caption: Dataset S014 (XLSX)  Click here for additional data file
Genes (7): NISCH, DDX39B, OGA, SYNCRIP, FOXL2, KREMEN1, AXIN2

Column: pnas.2206758120.sd14.xlsx-Dataset_S14-Unnamed_587
Caption: Dataset S014 (XLSX)  Click here for additional data file
Genes (7): MAPKBP1, BAG6, SCN5A, PRR14L, UFL1, B3GALNT2, HPS6

Column: pnas.2206758120.sd14.xlsx-Dataset_S14-Unnamed_588
Caption: Dataset S014 (XLSX)  Click here for additional data file
Genes (7): GRIK2, B3GLCT, LDB1, BPTF, CLASP2, PRRC2A, MYH9

Column: pnas.2206758120.sd14.xlsx-Dataset_S14-Unnamed_589
Caption: Dataset S014 (XLSX)  Click here for additional data file
Genes (7): SNX3, RUSC2, BRD2, PPRC1, B4GALT5, AMY1A, TRIOBP

Column: pnas.2206758120.sd14.xlsx-Dataset_S14-Unnamed_590
Caption: Dataset S014 (XLSX)  Click here for additional data file
Genes (7): B4GALT6, COL11A2, WASF1, AMY1B, CUX1, ATF4, NOLC1

Column: pnas.2206758120.sd14.xlsx-Dataset_S14-Unnamed_591
Caption: Dataset S014 (XLSX)  Click here for additional data file
Genes (7): AMY1C, TNRC6B, GBF1, RXRB, B4GALT7, DLC1, REV3L

Column: pnas.2206758120.sd14.xlsx-Dataset_S14-Unnamed_592
Caption: Dataset S014 (XLSX)  Click here for additional data file
Genes (7): RICTOR, B9D1, SYNGAP1, FYN, LRRC7, EP300, SUFU

Column: pnas.2206758120.sd14.xlsx-Dataset_S14-Unnamed_593
Caption: Dataset S014 (XLSX)  Click here for additional data file
Genes (7): DOT1L, SFXN2, QRICH1, GJA1, BAD, TNFRSF13C, PHF1

Column: pnas.2206758120.sd14.xlsx-Dataset_S14-Unnamed_594
Caption: Dataset S014 (XLSX)  Click here for additional data file
Genes (7): CUX1, SCUBE3, FABP7, CYP17A1, CLASP1, TCF20, BAHCC1

Column: pnas.2206758120.sd14.xlsx-Dataset_S14-Unnamed_595
Caption: Dataset S014 (XLSX)  Click here for additional data file
Genes (7): PACSIN1, TPD52L1, SRCIN1, NACAD, CNNM2, BANF1, WNT7B

Column: pnas.2206758120.sd14.xlsx-Dataset_S14-Unnamed_596
Caption: Dataset S014 (XLSX)  Click here for additional data file
Genes (7): SHANK3, KIAA0408, BANP, TULP4, NACC1, NT5C2, BRPF3

Column: pnas.2206758120.sd14.xlsx-Dataset_S14-Unnamed_597
Caption: Dataset S014 (XLSX)  Click here for additional data file
Genes (7): MAPK14, EPB41L2, ZMYND11, TAF5, ARHGEF12, BAP1, SETD5

Column: pnas.2206758120.sd14.xlsx-Dataset_S14-Unnamed_598
Caption: Dataset S014 (XLSX)  Click here for additional data file
Genes (7): SLC6A1, BAZ1A, STX7, MDGA1, NRXN1, CLASRP, PDCD11

Column: pnas.2206758120.sd14.xlsx-Dataset_S14-Unnamed_599
Caption: Dataset S014 (XLSX)  Click here for additional data file
Genes (7): RPS12, BAZ1B, LSM3, CAMSAP1, RNF8, STAT5A, CALHM3

Column: pnas.2206758120.sd14.xlsx-Dataset_S14-Unnamed_600
Caption: Dataset S014 (XLSX)  Click here for additional data file
Genes (7): VTA1, KAT2B, UBAP2L, CEP170B, CMTR1, SH3PXD2A, BBS5

Column: pnas.2206758120.sd14.xlsx-Dataset_S14-Unnamed_601
Caption: Dataset S014 (XLSX)  Click here for additional data file
Genes (7): DIP2C, GRM1, BBX, DAAM2, SLK, ARPP21, CHD6

Column: pnas.2206758120.sd14.xlsx-Dataset_S14-Unnamed_602
Caption: Dataset S014 (XLSX)  Click here for additional data file
Genes (7): KDM5C, CTNNB1, TRERF1, CFAP43, BCAR3, STXBP5, KIF1A

Column: pnas.2206758120.sd14.xlsx-Dataset_S14-Unnamed_603
Caption: Dataset S014 (XLSX)  Click here for additional data file
Genes (7): SETD2, UBR2, PCMT1, SORCS3, NEURL4, BCL2L1, SOX2

Column: pnas.2206758120.sd14.xlsx-Dataset_S14-Unnamed_604
Caption: Dataset S014 (XLSX)  Click here for additional data file
Genes (7): ARHGEF11, CHRNE, SORCS1, BICRAL, PLXNB1, MTHFD1L, BCL7A

Column: pnas.2206758120.sd14.xlsx-Dataset_S14-Unnamed_605
Caption: Dataset S014 (XLSX)  Click here for additional data file
Genes (7): AKAP12, GRIA1, BCL9, RERE, NCKIPSD, XPNPEP1, PPP2R5D

Column: pnas.2206758120.sd14.xlsx-Dataset_S14-Unnamed_606
Caption: Dataset S014 (XLSX)  Click here for additional data file
Genes (7): ADD3, QRICH1, SYNE1, SLC6A1, MAST1, KLHDC3, BCOR

Column: pnas.2206758120.sd14.xlsx-Dataset_S14-Unnamed_607
Caption: Dataset S014 (XLSX)  Click here for additional data file
Genes (7): SMC3, TTBK1, RGS17, RNF123, DIP2A, BEND3, SOBP

Column: pnas.2206758120.sd14.xlsx-Dataset_S14-Unnamed_608
Caption: Dataset S014 (XLSX)  Click here for additional data file
Genes (7): BEND5, COL1A1, SLC38A3, ACSL5, DIP2B, SNX9, XPO5

Column: pnas.2206758120.sd14.xlsx-Dataset_S14-Unnamed_609
Caption: Dataset S014 (XLSX)  Click here for additional data file
Genes (7): TCF7L2, TWF2, BICD2, SYNJ1, KIF1B, SYNJ2, HSP90AB1

Column: pnas.2206758120.sd14.xlsx-Dataset_S14-Unnamed_610
Caption: Dataset S014 (XLSX)  Click here for additional data file
Genes (7): PHF7, NRAP, ACTA2, TMEM63B, BIRC6, ADGRB1, EZR

Column: pnas.2206758120.sd14.xlsx-Dataset_S14-Unnamed_611
Caption: Dataset S014 (XLSX)  Click here for additional data file
Genes (7): ADGRB2, ADGRF5, DCLRE1A, SOD2, BIVM, STXBP1, NISCH

Column: pnas.2206758120.sd14.xlsx-Dataset_S14-Unnamed_612
Caption: Dataset S014 (XLSX)  Click here for additional data file
Genes (7): RUNX2, SLC12A6, MTCL1, NHLRC2, BLMH, DCP1A, TCP1

Column: pnas.2206758120.sd14.xlsx-Dataset_S14-Unnamed_613
Caption: Dataset S014 (XLSX)  Click here for additional data file
Genes (7): CDC5L, PDE10A, BLOC1S6, MED13L, TDRD1, CACNA2D3, PEG3

Column: pnas.2206758120.sd14.xlsx-Dataset_S14-Unnamed_614
Caption: Dataset S014 (XLSX)  Click here for additional data file
Genes (7): TFAP2B, CCDC66, BLVRA, SMARCA2, ABLIM1, ACLY, MPC1

Column: pnas.2206758120.sd14.xlsx-Dataset_S14-Unnamed_615
Caption: Dataset S014 (XLSX)  Click here for additional data file
Genes (7): AFDN, ASB14, BMI1, FHIP2A, GFOD1, TRAM2, TIAM1

Column: pnas.2206758120.sd14.xlsx-Dataset_S14-Unnamed_616
Caption: Dataset S014 (XLSX)  Click here for additional data file
Genes (7): TRUB1, BMPR1A, ACOX2, ACTB, AHDC1, GRM1, DST

Column: pnas.2206758120.sd14.xlsx-Dataset_S14-Unnamed_617
Caption: Dataset S014 (XLSX)  Click here for additional data file
Genes (7): PTPRG, ADAMTS5, BMPR2, KCNQ5, USP32, FSCN1, HSPA12A

Column: pnas.2206758120.sd14.xlsx-Dataset_S14-Unnamed_618
Caption: Dataset S014 (XLSX)  Click here for additional data file
Genes (6): SLC18A2, PLXND1, CYTH3, PHF3, EIF4G1, BNIP1

Column: pnas.2206758120.sd14.xlsx-Dataset_S14-Unnamed_619
Caption: Dataset S014 (XLSX)  Click here for additional data file
Genes (7): BNIP3L, PREX2, ADAMTS9, PDZD8, ADGRB3, RAC1, RERE

Column: pnas.2206758120.sd14.xlsx-Dataset_S14-Unnamed_620
Caption: Dataset S014 (XLSX)  Click here for additional data file
Genes (7): BOD1, RAB11FIP2, KLHL15, SENP6, CIC, SUCLG2, ICA1

Column: pnas.2206758120.sd14.xlsx-Dataset_S14-Unnamed_621
Caption: Dataset S014 (XLSX)  Click here for additional data file
Genes (7): NHSL1, FOXP1, COXFA4, DENND10, COL12A1, PDPK1, BOLA3

Column: pnas.2206758120.sd14.xlsx-Dataset_S14-Unnamed_622
Caption: Dataset S014 (XLSX)  Click here for additional data file
Genes (7): STAG1, SCIN, GRK5, BORCS8, PHIP, EIF4G3, CNTN3

Column: pnas.2206758120.sd14.xlsx-Dataset_S14-Unnamed_623
Caption: Dataset S014 (XLSX)  Click here for additional data file
Genes (7): TIAL1, DGKB, CRYBG3, KIF21B, DOP1A, PCDH11Y, BPTF

Column: pnas.2206758120.sd14.xlsx-Dataset_S14-Unnamed_624
Caption: Dataset S014 (XLSX)  Click here for additional data file
Genes (6): BRAF, TBX18, PLEKHA1, MADD, ST3GAL6, RBM47

Column: pnas.2206758120.sd14.xlsx-Dataset_S14-Unnamed_625
Caption: Dataset S014 (XLSX)  Click here for additional data file
Genes (7): BRD7, SYNCRIP, CUZD1, CYCS, ALS2, TBC1D23, DHX40

Column: pnas.2206758120.sd14.xlsx-Dataset_S14-Unnamed_626
Caption: Dataset S014 (XLSX)  Click here for additional data file
Genes (7): BRF1, CHD9, CTBP2, SCRN1, ZNF292, TMEM45A, PREX1

Column: pnas.2206758120.sd14.xlsx-Dataset_S14-Unnamed_627
Caption: Dataset S014 (XLSX)  Click here for additional data file
Genes (7): EDRF1, AQP1, USF3, BRPF3, MTCL2, GLG1, MAP3K7

Column: pnas.2206758120.sd14.xlsx-Dataset_S14-Unnamed_628
Caption: Dataset S014 (XLSX)  Click here for additional data file
Genes (6): BRWD1, CAMTA1, PLA1A, MDN1, KLHL36, MMP21

Column: pnas.2206758120.sd14.xlsx-Dataset_S14-Unnamed_629
Caption: Dataset S014 (XLSX)  Click here for additional data file
Genes (7): SIM1, STXBP5L, BCCIP, KIF21A, BSCL2, AMPH, ROCK1

Column: pnas.2206758120.sd14.xlsx-Dataset_S14-Unnamed_630
Caption: Dataset S014 (XLSX)  Click here for additional data file
Genes (7): CLTC, CCNC, ITGB5, C10orf90, CASKIN1, BTBD1, VPS41

Column: pnas.2206758120.sd14.xlsx-Dataset_S14-Unnamed_631
Caption: Dataset S014 (XLSX)  Click here for additional data file
Genes (7): GRIK2, BTF3, RALA, DOCK1, TRH, CSNK1A1, SMARCA4

Column: pnas.2206758120.sd14.xlsx-Dataset_S14-Unnamed_632
Caption: Dataset S014 (XLSX)  Click here for additional data file
Genes (7): PNISR, KDM6B, EEF1A1, HECW1, NPS, BUD13, COL6A6

Column: pnas.2206758120.sd14.xlsx-Dataset_S14-Unnamed_633
Caption: Dataset S014 (XLSX)  Click here for additional data file
Genes (6): PREP, MKI67, MARK2, DBNL, TOPBP1, UNC13A

Column: pnas.2206758120.sd14.xlsx-Dataset_S14-Unnamed_634
Caption: Dataset S014 (XLSX)  Click here for additional data file
Genes (6): SHANK3, EBF3, NR2E1, SSTR1, MSL2, PGAM2

Column: pnas.2206758120.sd14.xlsx-Dataset_S14-Unnamed_635
Caption: Dataset S014 (XLSX)  Click here for additional data file
Genes (6): SPHKAP, TOP2A, CAMK2B, TCERG1L, REV3L, NME9

Column: pnas.2206758120.sd14.xlsx-Dataset_S14-Unnamed_636
Caption: Dataset S014 (XLSX)  Click here for additional data file
Genes (6): STK32C, XRN1, OGDH, PRAMEF6, ABCA3, CDK19

Column: pnas.2206758120.sd14.xlsx-Dataset_S14-Unnamed_637
Caption: Dataset S014 (XLSX)  Click here for additional data file
Genes (6): ARAP2, FYN, PPIA, CFAP46, ONECUT2, PAQR9

Column: pnas.2206758120.sd14.xlsx-Dataset_S14-Unnamed_638
Caption: Dataset S014 (XLSX)  Click here for additional data file
Genes (6): GPR171, UBR3, KNDC1, PURB, CHRFAM7A, HDAC2

Column: pnas.2206758120.sd14.xlsx-Dataset_S14-Unnamed_639
Caption: Dataset S014 (XLSX)  Click here for additional data file
Genes (6): GRB10, SERPINI1, TUBGCP2, EPB41L2, ANKRD34A, TRPM3

Column: pnas.2206758120.sd14.xlsx-Dataset_S14-Unnamed_640
Caption: Dataset S014 (XLSX)  Click here for additional data file
Genes (6): L3MBTL3, XKR6, CDC42BPB, TBL1XR1, PAOX, LANCL2

Column: pnas.2206758120.sd14.xlsx-Dataset_S14-Unnamed_641
Caption: Dataset S014 (XLSX)  Click here for additional data file
Genes (6): NIPSNAP2, SHH, MAP3K5, RIC8A, NRXN2, YEATS2

Column: pnas.2206758120.sd14.xlsx-Dataset_S14-Unnamed_642
Caption: Dataset S014 (XLSX)  Click here for additional data file
Genes (6): CCT6A, PSMD13, AP3D1, DVL3, MON2, REPS1

Column: pnas.2206758120.sd14.xlsx-Dataset_S14-Unnamed_643
Caption: Dataset S014 (XLSX)  Click here for additional data file
Genes (6): NLRP6, TCF4, ATP13A3, TNFAIP3, CDC42BPA, BAZ1B

Column: pnas.2206758120.sd14.xlsx-Dataset_S14-Unnamed_644
Caption: Dataset S014 (XLSX)  Click here for additional data file
Genes (5): ANO9, STX1A, MEIS2, HIVEP2, TOGARAM1

Column: pnas.2206758120.sd14.xlsx-Dataset_S14-Unnamed_645
Caption: Dataset S014 (XLSX)  Click here for additional data file
Genes (6): RNH1, ITSN1, TAB2, CLIP2, TM4SF19, PRDM15

Column: pnas.2206758120.sd14.xlsx-Dataset_S14-Unnamed_646
Caption: Dataset S014 (XLSX)  Click here for additional data file
Genes (6): TUBG1, HIP1, NSD2, SIPA1L2, RASSF7, STXBP5

Column: pnas.2206758120.sd14.xlsx-Dataset_S14-Unnamed_647
Caption: Dataset S014 (XLSX)  Click here for additional data file
Genes (6): POR, CIT, SUPT6H, LATS1, PHRF1, RNF4

Column: pnas.2206758120.sd14.xlsx-Dataset_S14-Unnamed_648
Caption: Dataset S014 (XLSX)  Click here for additional data file
Genes (6): SCAF8, MDH2, ARID1B, BCL9L, DEAF1, JAKMIP1

Column: pnas.2206758120.sd14.xlsx-Dataset_S14-Unnamed_649
Caption: Dataset S014 (XLSX)  Click here for additional data file
Genes (6): ARID1B, KIAA0232, HSPB1, GPR88, MARF1, TALDO1

Column: pnas.2206758120.sd14.xlsx-Dataset_S14-Unnamed_650
Caption: Dataset S014 (XLSX)  Click here for additional data file
Genes (6): YWHAG, KNDC1, CD151, ZBED11, TULP4, BRSK2

Column: pnas.2206758120.sd14.xlsx-Dataset_S14-Unnamed_651
Caption: Dataset S014 (XLSX)  Click here for additional data file
Genes (7): C1D, TSPAN4, IGF2R, KIF1B, KIF5C, MAGI2, SLIT2

Column: pnas.2206758120.sd14.xlsx-Dataset_S14-Unnamed_652
Caption: Dataset S014 (XLSX)  Click here for additional data file
Genes (7): SULT1A3, WTAP, C1GALT1, AP2A2, KLB, GNAI1, SIPA1L3

Column: pnas.2206758120.sd14.xlsx-Dataset_S14-Unnamed_653
Caption: Dataset S014 (XLSX)  Click here for additional data file
Genes (6): PDE10A, SULT1A4, CACNA2D1, MUC6, SHANK2, GABRB1

Column: pnas.2206758120.sd14.xlsx-Dataset_S14-Unnamed_654
Caption: Dataset S014 (XLSX)  Click here for additional data file
Genes (6): MUC2, PCLO, MAP3K4, B4GALNT4, ATP10D, KIF1A

Column: pnas.2206758120.sd14.xlsx-Dataset_S14-Unnamed_655
Caption: Dataset S014 (XLSX)  Click here for additional data file
Genes (6): DLL1, GRM3, MUC5B, FRYL, PANK1, MAST2

Column: pnas.2206758120.sd14.xlsx-Dataset_S14-Unnamed_656
Caption: Dataset S014 (XLSX)  Click here for additional data file
Genes (6): ABCB1, BRSK2, PACS1, AASDH, AFDN, NUP98

Column: pnas.2206758120.sd14.xlsx-Dataset_S14-Unnamed_657
Caption: Dataset S014 (XLSX)  Click here for additional data file
Genes (6): YTHDC1, SAMD4B, SIPA1L1, ADAM22, KRTAP5-1, CARD11

Column: pnas.2206758120.sd14.xlsx-Dataset_S14-Unnamed_658
Caption: Dataset S014 (XLSX)  Click here for additional data file
Genes (5): SRI, AFM, ARID2, EIF3B, CPNE9

Column: pnas.2206758120.sd14.xlsx-Dataset_S14-Unnamed_659
Caption: Dataset S014 (XLSX)  Click here for additional data file
Genes (6): AKAP9, G3BP2, TSC2, TH, CCZ1, EBF1

Column: pnas.2206758120.sd14.xlsx-Dataset_S14-Unnamed_660
Caption: Dataset S014 (XLSX)  Click here for additional data file
Genes (7): USP42, C2, HNRNPD, PPP1R9A, TRPM5, MAP2, B3GAT1

Column: pnas.2206758120.sd14.xlsx-Dataset_S14-Unnamed_661
Caption: Dataset S014 (XLSX)  Click here for additional data file
Genes (6): WDFY3, SLC67A1, GNB1, TNRC18, TNRC6B, DYNC1I1

Column: pnas.2206758120.sd14.xlsx-Dataset_S14-Unnamed_662
Caption: Dataset S014 (XLSX)  Click here for additional data file
Genes (6): KAT7, KIAA1549L, SLC25A13, ETV1, PTPN13, CARS1

Column: pnas.2206758120.sd14.xlsx-Dataset_S14-Unnamed_663
Caption: Dataset S014 (XLSX)  Click here for additional data file
Genes (6): SPARCL1, ARFGEF1, NUP98, SMARCB1, THSD7A, LMTK2

Column: pnas.2206758120.sd14.xlsx-Dataset_S14-Unnamed_664
Caption: Dataset S014 (XLSX)  Click here for additional data file
Genes (6): MYO5A, CDC27, BZW2, CCSER1, OR52M1, ARPC1A

Column: pnas.2206758120.sd14.xlsx-Dataset_S14-Unnamed_665
Caption: Dataset S014 (XLSX)  Click here for additional data file
Genes (6): COL25A1, ATP5MF, TSPOAP1, OR52R1, UBE2O, HDAC9

Column: pnas.2206758120.sd14.xlsx-Dataset_S14-Unnamed_666
Caption: Dataset S014 (XLSX)  Click here for additional data file
Genes (6): AHR, KMT2E, OR51A2, ANK2, TSC22D4, TRA2B

Column: pnas.2206758120.sd14.xlsx-Dataset_S14-Unnamed_667
Caption: Dataset S014 (XLSX)  Click here for additional data file
Genes (6): ITGB8, ACTL6B, NDST4, GBF1, OR51I1, KHSRP

Column: pnas.2206758120.sd14.xlsx-Dataset_S14-Unnamed_668
Caption: Dataset S014 (XLSX)  Click here for additional data file
Genes (6): NAV1, OR51I2, RAPGEF5, AQR, BLTP1, GNB2

Column: pnas.2206758120.sd14.xlsx-Dataset_S14-Unnamed_669
Caption: Dataset S014 (XLSX)  Click here for additional data file
Genes (6): AP1S1, IGF2BP3, ANXA8, NUDT6, MYO16, UBQLN3

Column: pnas.2206758120.sd14.xlsx-Dataset_S14-Unnamed_670
Caption: Dataset S014 (XLSX)  Click here for additional data file
Genes (6): NAA15, ANXA8L1, ZNF106, KBTBD2, VGF, TRIM6

Column: pnas.2206758120.sd14.xlsx-Dataset_S14-Unnamed_671
Caption: Dataset S014 (XLSX)  Click here for additional data file
Genes (5): ZSWIM8, FIS1, FBXL18, TRIM34, FREM3

Column: pnas.2206758120.sd14.xlsx-Dataset_S14-Unnamed_672
Caption: Dataset S014 (XLSX)  Click here for additional data file
Genes (6): NR3C2, SBF1, ELMO1, ARMC10, IRF2BPL, OR56B1

Column: pnas.2206758120.sd14.xlsx-Dataset_S14-Unnamed_673
Caption: Dataset S014 (XLSX)  Click here for additional data file
Genes (7): SH3D19, SRPK2, GLI3, C8G, OR52E6, PLXNA2, WIZ

Column: pnas.2206758120.sd14.xlsx-Dataset_S14-Unnamed_674
Caption: Dataset S014 (XLSX)  Click here for additional data file
Genes (6): OR52E8, ANK1, GRIA2, HECW1, SLC4A8, PRKAR2B

Column: pnas.2206758120.sd14.xlsx-Dataset_S14-Unnamed_675
Caption: Dataset S014 (XLSX)  Click here for additional data file
Genes (6): OGDH, BAZ2A, DDX60, DLD, CCKBR, NEURL4

Column: pnas.2206758120.sd14.xlsx-Dataset_S14-Unnamed_676
Caption: Dataset S014 (XLSX)  Click here for additional data file
Genes (6): TEX28, ZMIZ2, PTPRF, NRCAM, SMPD1, TLR3

Column: pnas.2206758120.sd14.xlsx-Dataset_S14-Unnamed_677
Caption: Dataset S014 (XLSX)  Click here for additional data file
Genes (6): ADCY1, SLC9A3, CHD4, ADRB1, APBB1, DOCK4

Column: pnas.2206758120.sd14.xlsx-Dataset_S14-Unnamed_678
Caption: Dataset S014 (XLSX)  Click here for additional data file
Genes (7): DNHD1, GPR85, TNS3, PTPRD, CSNK2A1, ICE1, CACNA2D1

Column: pnas.2206758120.sd14.xlsx-Dataset_S14-Unnamed_679
Caption: Dataset S014 (XLSX)  Click here for additional data file
Genes (7): EGFR, COPA, CACNG4, CAPZA2, RRP8, DNAH5, ZNFX1

Column: pnas.2206758120.sd14.xlsx-Dataset_S14-Unnamed_680
Caption: Dataset S014 (XLSX)  Click here for additional data file
Genes (7): DLG5, CCT6A, SRGAP2, CTTNBP2, CACTIN, TRIO, DCHS1

Column: pnas.2206758120.sd14.xlsx-Dataset_S14-Unnamed_681
Caption: Dataset S014 (XLSX)  Click here for additional data file
Genes (7): EML3, CALM1, PTPRZ1, OR10A2, CDH10, AUTS2, DICER1

Column: pnas.2206758120.sd14.xlsx-Dataset_S14-Unnamed_682
Caption: Dataset S014 (XLSX)  Click here for additional data file
Genes (7): ZNF215, CALM2, NDUFA5, PLXND1, BAZ1B, MTMR12, TNPO1

Column: pnas.2206758120.sd14.xlsx-Dataset_S14-Unnamed_683
Caption: Dataset S014 (XLSX)  Click here for additional data file
Genes (7): LIMK1, NIPBL, WASL, ATG2A, SYT9, CALM3, PCDHGC3

Column: pnas.2206758120.sd14.xlsx-Dataset_S14-Unnamed_684
Caption: Dataset S014 (XLSX)  Click here for additional data file
Genes (7): HIP1, CAMK1D, ANAPC1, ARF5, DHX29, PPFIBP2, PRDM10

Column: pnas.2206758120.sd14.xlsx-Dataset_S14-Unnamed_685
Caption: Dataset S014 (XLSX)  Click here for additional data file
Genes (7): PTPRS, GTF2IRD1, ERBIN, OVCH2, CAMK2D, TCERG1, SND1

Column: pnas.2206758120.sd14.xlsx-Dataset_S14-Unnamed_686
Caption: Dataset S014 (XLSX)  Click here for additional data file
Genes (7): RIC3, TCF7L2, GTF2I, CAMK2N1, CCDC125, FLNC, CHD5

Column: pnas.2206758120.sd14.xlsx-Dataset_S14-Unnamed_687
Caption: Dataset S014 (XLSX)  Click here for additional data file
Genes (7): ZNF462, CLIP2, TRIM66, CAMSAP1, STRIP2, ARHGAP21, FAM169A

Column: pnas.2206758120.sd14.xlsx-Dataset_S14-Unnamed_688
Caption: Dataset S014 (XLSX)  Click here for additional data file
Genes (7): SCUBE2, TCF20, MNX1, IQGAP2, CAND1, PLXNA4, PTPN12

Column: pnas.2206758120.sd14.xlsx-Dataset_S14-Unnamed_689
Caption: Dataset S014 (XLSX)  Click here for additional data file
Genes (7): CHCHD3, CANX, DBF4, DOCK4, CT47A7, DENND5A, CMYA5

Column: pnas.2206758120.sd14.xlsx-Dataset_S14-Unnamed_690
Caption: Dataset S014 (XLSX)  Click here for additional data file
Genes (7): HGF, EXOC4, CT47A6, POLR2A, SWAP70, CAPN10, CCNH

Column: pnas.2206758120.sd14.xlsx-Dataset_S14-Unnamed_691
Caption: Dataset S014 (XLSX)  Click here for additional data file
Genes (7): CAPN2, SBF2, CSNK1E, SCN8A, SKIC3, CACNA2D1, WDR91

Column: pnas.2206758120.sd14.xlsx-Dataset_S14-Unnamed_692
Caption: Dataset S014 (XLSX)  Click here for additional data file
Genes (7): PCLO, CHD1, PCNX3, KIAA1549, CAPN7, CTR9, TAOK2

Column: pnas.2206758120.sd14.xlsx-Dataset_S14-Unnamed_693
Caption: Dataset S014 (XLSX)  Click here for additional data file
Genes (7): EIF4G2, CAPNS1, CDK5R1, ATG12, WNK2, ADAM22, AGK

Column: pnas.2206758120.sd14.xlsx-Dataset_S14-Unnamed_694
Caption: Dataset S014 (XLSX)  Click here for additional data file
Genes (7): SEMA6A, SSBP1, TANC2, GALNT18, CAPRIN1, FOXB1, ANKIB1

Column: pnas.2206758120.sd14.xlsx-Dataset_S14-Unnamed_695
Caption: Dataset S014 (XLSX)  Click here for additional data file
Genes (7): KEL, MAP3K12, DKK3, CAPZA1, CEP120, VPS50, TRIP12

Column: pnas.2206758120.sd14.xlsx-Dataset_S14-Unnamed_696
Caption: Dataset S014 (XLSX)  Click here for additional data file
Genes (7): CAPZA2, KAT6A, IL3, SOX17, GSTK1, COL1A2, MICAL2

Column: pnas.2206758120.sd14.xlsx-Dataset_S14-Unnamed_697
Caption: Dataset S014 (XLSX)  Click here for additional data file
Genes (7): JADE2, CNTNAP2, LMTK2, MICAL2, MYH10, CLASP2, CARM1

Column: pnas.2206758120.sd14.xlsx-Dataset_S14-Unnamed_698
Caption: Dataset S014 (XLSX)  Click here for additional data file
Genes (7): TRRAP, CHD7, CASC3, CDC23, ABCB8, PRR12, TEAD1

Column: pnas.2206758120.sd14.xlsx-Dataset_S14-Unnamed_699
Caption: Dataset S014 (XLSX)  Click here for additional data file
Genes (7): CDK5, LRRTM2, SMURF1, JUN, DSCAM, GOLM2, BMAL1

Column: pnas.2206758120.sd14.xlsx-Dataset_S14-Unnamed_700
Caption: Dataset S014 (XLSX)  Click here for additional data file
Genes (7): BTBD10, PCDHA13, MEPCE, SRRT, AGAP3, CASD1, TTC3

Column: pnas.2206758120.sd14.xlsx-Dataset_S14-Unnamed_701
Caption: Dataset S014 (XLSX)  Click here for additional data file
Genes (7): RBM39, PCDHAC2, DOCK3, ACTR3B, CASKIN2, PSMA1, NYAP1

Column: pnas.2206758120.sd14.xlsx-Dataset_S14-Unnamed_702
Caption: Dataset S014 (XLSX)  Click here for additional data file
Genes (7): PDE3B, CASP3, PROX1, CKAP5, ACHE, DPP6, HDAC3

Column: pnas.2206758120.sd14.xlsx-Dataset_S14-Unnamed_703
Caption: Dataset S014 (XLSX)  Click here for additional data file
Genes (7): HCFC1, ACO2, UBE3C, CUX1, INSC, CBFB, SPINK5

Column: pnas.2206758120.sd14.xlsx-Dataset_S14-Unnamed_704
Caption: Dataset S014 (XLSX)  Click here for additional data file
Genes (7): ZFP36L1, SRPK2, AFAP1L1, AGRN, CBLL1, DNAJB6, SOX6

Column: pnas.2206758120.sd14.xlsx-Dataset_S14-Unnamed_705
Caption: Dataset S014 (XLSX)  Click here for additional data file
Genes (7): PSMC2, PIK3C2A, CAMK2A, ARHGAP32, XPO4, CBX4, DLGAP2

Column: pnas.2206758120.sd14.xlsx-Dataset_S14-Unnamed_706
Caption: Dataset S014 (XLSX)  Click here for additional data file
Genes (7): FZD10, RELN, KBTBD11, CBX5, MYO18A, G3BP1, NUCB2

Column: pnas.2206758120.sd14.xlsx-Dataset_S14-Unnamed_707
Caption: Dataset S014 (XLSX)  Click here for additional data file
Genes (7): MARK4, ABCC8, KMT2E, MYO10, CBX6, AGPAT5, EBF1

Column: pnas.2206758120.sd14.xlsx-Dataset_S14-Unnamed_708
Caption: Dataset S014 (XLSX)  Click here for additional data file
Genes (7): PRKAR2B, CHD3, OTOG, SOX7, HMMR, ZBTB45, KYAT1

Column: pnas.2206758120.sd14.xlsx-Dataset_S14-Unnamed_709
Caption: Dataset S014 (XLSX)  Click here for additional data file
Genes (7): KCNC1, ARHGEF17, VMA22, PSD3, PPP1CA, RANBP17, CBLL1

Column: pnas.2206758120.sd14.xlsx-Dataset_S14-Unnamed_710
Caption: Dataset S014 (XLSX)  Click here for additional data file
Genes (7): ATP6V1B2, NCOA6, UEVLD, DOCK4, MACO1, FBXW11, CCDC117

Column: pnas.2206758120.sd14.xlsx-Dataset_S14-Unnamed_711
Caption: Dataset S014 (XLSX)  Click here for additional data file
Genes (7): SAMTOR, DOCK9, BNIP1, CCDC127, ZFP64, IGSF22, LZTS1

Column: pnas.2206758120.sd14.xlsx-Dataset_S14-Unnamed_712
Caption: Dataset S014 (XLSX)  Click here for additional data file
Genes (7): GPR25, XPO7, MET, CCDC142, CIT, GPRIN1, MRGPRX2

Column: pnas.2206758120.sd14.xlsx-Dataset_S14-Unnamed_713
Caption: Dataset S014 (XLSX)  Click here for additional data file
Genes (7): CCDC148, GTPBP2, DMTN, HEATR5B, TSPAN17, NAV2, FOXP2

Column: pnas.2206758120.sd14.xlsx-Dataset_S14-Unnamed_714
Caption: Dataset S014 (XLSX)  Click here for additional data file
Genes (7): CCDC149, ATP4A, NSD1, ATG2B, ST7, HTATIP2, PHYHIP

Column: pnas.2206758120.sd14.xlsx-Dataset_S14-Unnamed_715
Caption: Dataset S014 (XLSX)  Click here for additional data file
Genes (7): POTEE, RALGAPA1, SLC6A5, ZFP2, STC1, ODAD3, ING3

Column: pnas.2206758120.sd14.xlsx-Dataset_S14-Unnamed_716
Caption: Dataset S014 (XLSX)  Click here for additional data file
Genes (7): SLC9A6, CCDC40, ANO5, MAPK9, NEFM, PTPRZ1, PIKFYVE

Column: pnas.2206758120.sd14.xlsx-Dataset_S14-Unnamed_717
Caption: Dataset S014 (XLSX)  Click here for additional data file
Genes (7): NEFL, CCDC50, ANO3, CADPS2, TUBB8, PI4KA, SSR1

Column: pnas.2206758120.sd14.xlsx-Dataset_S14-Unnamed_718
Caption: Dataset S014 (XLSX)  Click here for additional data file
Genes (7): DOCK4, GTF3C1, FIBIN, CCDC57, ZNF800, MAK, DOCK5

Column: pnas.2206758120.sd14.xlsx-Dataset_S14-Unnamed_719
Caption: Dataset S014 (XLSX)  Click here for additional data file
Genes (7): KIF18A, STK35, DSCAML1, CCDC6, DPYSL2, SND1, NEDD9

Column: pnas.2206758120.sd14.xlsx-Dataset_S14-Unnamed_720
Caption: Dataset S014 (XLSX)  Click here for additional data file
Genes (7): ADTRP, CAPRIN1, CCDC71L, PTK2B, KCNA4, FLNC, PLXNB1

Column: pnas.2206758120.sd14.xlsx-Dataset_S14-Unnamed_721
Caption: Dataset S014 (XLSX)  Click here for additional data file
Genes (7): CCDC77, CLU, FSHB, KLHDC10, PCNX2, JARID2, YWHAG

Column: pnas.2206758120.sd14.xlsx-Dataset_S14-Unnamed_722
Caption: Dataset S014 (XLSX)  Click here for additional data file
Genes (7): DUSP4, FAM8A1, NRF1, CCDC85C, LINGO1, DCDC1, CACNA1I

Column: pnas.2206758120.sd14.xlsx-Dataset_S14-Unnamed_723
Caption: Dataset S014 (XLSX)  Click here for additional data file
Genes (7): DEPDC7, ERLIN2, CCDC88A, PRRC2A, MEST, KDM1B, ACVR1B
